Paper: PMC12173309
Source: Rummagene, which extracts columns of genes from supplementary tables. Genes are given as human symbols even where the study used another organism, and not in the table's order.

Column: medi-104-e42768.nxml-Table_1-ProbeID; medi-104-e42768.nxml-Table_1-Gene
Genes (18): PAQR8, CPVL, SORCS2, CRIM1, SLC2A9, DNAAF9, GMPPB, KIR2DS4, FEZ2, DCPH1, RCVRN, DGKA, KDM8, PPIG, AMT, POLR3G, IMMT, ARHGEF35

Column: medi-104-e42768.nxml-Table_2-ProbeID; medi-104-e42768.nxml-Table_2-Gene
Genes (15): RPS26, HLA-DQA2, RCVRN, RBL2, ITGB3BP, ERV3-1, KLHDC8B, NSUN2, AMT, HYAL3, INTS1, PIP5KL1, ARHGEF35, ZNF880, GMPPB

Column: medi-104-e42768.nxml-Table_3-Gene
Genes (24): MRPL39, NSUN2, POLR2J2, INTS1, GMPPB, SIRAL2, DRC8, AMT, RPS26, WRAP73, NEIL2, ZNF880, PLAAT3, RCVRN, ERV3-1, GPX7, HYAL3, RBL2, HLA-DQA2, LY6G5B, MX1, DNA2, DUS3L, ARHGEF35

Column: medi-104-e42768-s001.xlsx-Table_2-probeID
Genes (278): BLK, DIP2B, SUPT3H, CDA, LIPA, ABHD2, TMEM141, PTAR1, GTF2H5, P4HTM, DNAAF9, CCDC25, CRISPLD2, CNTLN, ETFA, MRPL14, MTMR3, TRMT61A, MYOF, NDUFS8, RTKN2, DGKA, KCNN4, TOMM34, SLC35G5, INF2, TMEM80, TTC28, FAM20C, NTN5, TMEM209, MELTF, RAD51C, MARK3, PDZK1IP1, GYS1, PPA2, ABCC6, PRKAR2B, SUOX, LY75, MORC3, NKX3-1, CPVL, DRC8, PRKCB, TTC34, BRK1, HLA-C, ALKBH3, P2RY2, CALCOCO2, CMTM7, TRIM13, KIR2DS4, AIF1, PAPSS1, CAPN3, TRIM69, SMG9, BICD2, ST3GAL1, COPS6, DEF6, STK33, AMZ2, FEZ2, DHX16, PCCB, DNA2, TNFSF4, POLR2J2, BCL7A, RCVRN, PTER, ACP5, IL6R, MYOM1, GPR18, CRABP2, MTERF4, PHACTR4, INTS1, NSUN4, HLA-DQA2, TNFSF13B, HRH4, WRAP73, DGKQ, TEF, HYAL3, THAP5, GPR141, TBC1D2, CD40, PLXDC1, ERV3-1, TESPA1, ABT1, SESN2, VKORC1, CRIM1, ZNF761, CKB, TFIP11, HLA-B, MX1, DLL1, PASK, TMEM63B, DAPK1, BLOC1S2, CACHD1, C1QTNF6, ARHGEF35, SKAP1, PPIG, DPY19L3, HTRA2, ACOX3, FLOT1, MRPL39, RWDD1, CYB5R1, SLC39A3, SLC12A7, ZDHHC7, ENDOD1, FAM117B, IL6ST, MTRF1L, IER3, COPG2, SLC2A9, APOBEC3B, FOXD4L1, COPZ2, PPHLN1, LIN52, IMMT, DOK7, MED22, RGS2, SPATA24, ST3GAL5, SGMS1, LY6G5C, EPB41L5, KDM5A, TAAR1, TOMM7, LOXL2, TAP2, VANGL1, IFIT5, SLC24A4, SORCS2, TAF1B, MFN2, DNAJC18, WASHC4, SLC15A3, TMEM121B, RBM18, MRFAP1L2, GPX7, SRP54, HEMK1, LIMD1, ZNF354A, ZNF605, TMEM144, CZIB, FAAH, APOBEC3G, ERCC3, KIAA2013, RBL2, ST14, HLA-DRB1, KSR1, NUDT14, IGFALS, RNASE6, GLI4, DCPH1, FCER1A, PSMA4, ST7L, MEST, CERS3, SMAP1, BCL2L15, MYO7B, ZNF302, REPS1, EPHB4, KCNG2, ZDHHC19, ORM2, KDM8, GASK1B, PLAAT3, ARL6IP4, PRRT3, FLYWCH2, LY6G5B, ACSM1, AP3M2, MAD1L1, POLR3G, ROCK2, AZIN1, POP5, GMPPB, ZBTB38, RFFL, NEIL2, GPER1, IKZF1, GLS, NAXD, MYLK4, MYPOP, QRICH1, IRAK1BP1, RPS26, PPM1F, CD47, GYPC, SMARCB1, RWDD2B, ASB1, LRPAP1, AP3B1, DRC7, HS6ST1, FAM20A, ZNF880, CARMIL1, NSUN2, TAF1A, SSR3, ZNF696, BACE1, SRSF10, UQCC1, PMS2, DYNLT1, ORM1, TVP23C, DOCK5, C1GALT1, MICALL2, SNRPN, TMEM184B, PAQR8, KMT5A, ADGRE2, P2RX4, COX14, MIIP, SDHAF4, ENTPD4, AMT, NABP1, CCDC88B, AKTIP, DUS3L, ZNF668, SYCP2L, ANKRD34B, CCDC77, TMTC1, OAS1, FAM167A, KHK, SIRAL2

Column: medi-104-e42768-s001.xlsx-Table_2-Gene
Genes (278): IFIT5, CRISPLD2, SLC12A7, MAD1L1, VANGL1, ROCK2, AP3B1, TNFSF13B, RGS2, IER3, ZNF668, RWDD1, TMEM63B, TAF1B, CNTLN, EPHB4, DGKQ, LRPAP1, REPS1, ABCC6, BACE1, ETFA, C1QTNF6, FAM117B, ZNF761, CPVL, BRK1, TAP2, SRSF10, AKTIP, FAM20C, RTKN2, TMEM209, LY6G5C, PAQR8, DPY19L3, MICALL2, ERCC3, RBL2, SLC2A9, DNAAF9, KSR1, MTRF1L, HEMK1, POLR2J2, TOMM7, CARMIL1, WRAP73, HLA-DQA2, LOXL2, IL6ST, KIAA2013, NUDT14, CAPN3, TTC34, SMARCB1, GASK1B, MEST, GMPPB, SKAP1, HS6ST1, PLAAT3, ABT1, MYPOP, DCPH1, ZDHHC7, RWDD2B, SMG9, NABP1, ZNF696, PPM1F, CERS3, ACOX3, RCVRN, MFN2, TVP23C, FOXD4L1, FCER1A, GYS1, SESN2, ST7L, DYNLT1, TNFSF4, KCNG2, CMTM7, CZIB, THAP5, ENDOD1, POP5, KIR2DS4, ACP5, FAAH, TMEM184B, NSUN2, PPA2, TMEM144, POLR3G, ABHD2, P4HTM, HRH4, NSUN4, SUPT3H, DOCK5, GPR141, IMMT, LY75, TMEM121B, WASHC4, HLA-C, UQCC1, ARHGEF35, FLYWCH2, CD40, LIPA, PASK, BCL2L15, TAF1A, TOMM34, ARL6IP4, LIN52, CYB5R1, MYOF, AMT, FAM167A, DIP2B, DRC7, SDHAF4, PRKAR2B, PTAR1, PCCB, KHK, IKZF1, CACHD1, ERV3-1, CDA, INTS1, ZBTB38, APOBEC3B, ST3GAL1, DUS3L, DNA2, P2RX4, DRC8, RFFL, TMTC1, TFIP11, SPATA24, KDM5A, SORCS2, MYLK4, SIRAL2, ST3GAL5, HFE, MTMR3, PSMA4, CKB, RBM18, ZNF302, KDM8, ORM2, ACSM1, SGMS1, FEZ2, CRIM1, ZDHHC19, NAXD, MTERF4, DHX16, BICD2, MX1, RPS26, HYAL3, GPR18, PPHLN1, DAPK1, IRAK1BP1, DEF6, MRPL14, PPIG, MYOM1, PMS2, CCDC88B, GLI4, TRMT61A, ALKBH3, COX14, SSR3, HTRA2, TRIM13, ANKRD34B, MELTF, CD47, ST14, GYPC, MRPL39, RAD51C, TMEM80, PRKCB, DOK7, IL6R, GPER1, C1GALT1, TMEM141, APOBEC3G, ZNF605, PTER, LIMD1, SRP54, DGKA, QRICH1, SMAP1, DLL1, GLS, PRRT3, NDUFS8, CALCOCO2, AZIN1, SNRPN, AIF1, CCDC77, HLA-B, MED22, MIIP, INF2, MYO7B, BCL7A, PHACTR4, MARK3, ZNF354A, COPS6, HLA-DRB1, LY6G5B, VKORC1, GPX7, BLOC1S2, SLC15A3, SYCP2L, SLC24A4, ZNF880, DNAJC18, RNASE6, TBC1D2, TEF, NTN5, STK33, CCDC25, PLXDC1, AMZ2, COPG2, ASB1, SLC39A3, ENTPD4, ORM1, KCNN4, SUOX, OAS1, KMT5A, MORC3, TTC28, TAAR1, ADGRE2, CRABP2, NEIL2, GTF2H5, P2RY2, PDZK1IP1, BLK, FAM20A, EPB41L5, TRIM69, AP3M2, SLC35G5, COPZ2, FLOT1, TESPA1, PAPSS1, IGFALS, NKX3-1

Column: medi-104-e42768-s002.xlsx-Table_3-probeID; medi-104-e42768-s002.xlsx-Table_3-Gene
Genes (43): CLUL1, ERV3-1, RPS26, AMT, AKR1C2, CWF19L1, DNA2, GATC, PIP5KL1, EDEM3, WRAP73, HLA-DQA1, INTS1, HYAL3, FLG, BPI, FFAR1, ARHGEF35, GPX7, NSUN2, MAG, GMPPB, ITGB3BP, NEIL2, LY6G5B, DUS3L, HLA-DQA2, POLR2J2, TRPV2, CD22, RCVRN, DRC8, ZNF880, CFAP210, MX1, ZNG1B, MRPL39, MICA, RBL2, PLAAT3, KLHDC8B, SIRAL2, WDR18
